Paper: PMC3467214
Source: Rummagene, which extracts columns of genes from supplementary tables. Genes are given as human symbols even where the study used another organism, and not in the table's order.

Column: pone.0047086.s011.xls-Flexiplate_250_pmol_SO_2547871-Unnamed_1
Caption: **Table S5**  List of 28 siRNAs used in the deconvolution screen purchased from Qiagen. Each well contains a single siRNA duplex targeting the indicated gene. The siRNAs are arrayed into a single 96-well plate. The two most effective siRNAs are highlighted in green.(XLS)  Click here for additional data file
Genes (7): BCAR3 HSPA5 NAMPT NDC80 NUF2 PTN RPS19

Column: pone.0047086.s010.xls-Avg_viab_score_EOCs_and_HIOs-Unnamed_1
Caption: **Table S4**  Average viability scores and viability indices across the eight tumorigenic and three non-tumorigenic cell lines following HTS of the 300 gene custom library. Genes highlighted in yellow were hits unique to the EOC cell lines and selected for further validation. NUF2 (highlighted in green) had the lowest Viability Index score and was also selected for further validation.(XLS)  Click here for additional data file
Genes (53): BCAR3 CEBPE CITED2 CPZ DHX8 DUSP16 EIF3A EIF3B EIF3D EIF3E EIF3I FAU HSPA5 IK IL13 KIF11 MYO9B NAMPT NDC80 NFE2L2 NQO1 NUF2 PES1 PGLYRP1 POLR2A PPP1R12B PRPF8 PTN RBM15 RPL10 RPL11 RPL37 RPL37A RPL5 RPS16 RPS19 RPS2 RPS21 RPS27 RPS29 RPS3 RPS4X RPS5 RPS9 RPSA SART1 SF3A1 SNU13 SNW1 SON SUPT6H UBA52 USP2
